Paper: PMC13492156
Gene lists read by software from the paper's tables and supplementary files (Rummagene). Names were converted to human gene symbols, whatever the organism studied; row order is not kept.

Column: v1.xml-Table_1-Mammalian_Gene_names
Genes (44): LASP1 CTNND1 SEPTIN9 FNBP1L CD2AP PICALM RAPGEF2 AFDN ZDHHC5 VASP SH3RF1 UTRN CDH2 FERMT2 CDH1 NCK1 DBNL DPYSL2 CYTH1 KIAA1217 CTTN CTNNB1 USP6NL DLG1 MARK2 SNAP23 FAM91A1 FRMD4B RSU1 GRB2 MPRIP PPP1CB ARHGAP32 CLMN KANK2 ANK3 CTNNA1 DVL3 RAP1A CCDC85C LIMD1 EPS8L2 USP7 TLN1
